Paper: PMC12210317
Source: Rummagene, which extracts columns of genes from supplementary tables. Genes are given as human symbols even where the study used another organism, and not in the table's order.

Column: mmc1.pdf-8-S18
Genes (12): FAU HTR1E RPS19 RPS20 RPS21 RPS23 RPS24 RPS25 RPS26 RPS27 RPS28 RPS29

Column: mmc1.pdf-11-S16
Genes (14): FAU HTR1E RPS17 RPS18 RPS19 RPS20 RPS21 RPS23 RPS24 RPS25 RPS26 RPS27 RPS28 RPS29

Column: mmc1.pdf-15-S15
Genes (12): RPS16 RPS17 RPS18 RPS19 RPS20 RPS21 RPS23 RPS24 RPS25 RPS26 RPS27 RPS28

Column: mmc1.pdf-19-Unnamed_0
Genes (8): RPS13 RPS15 RPS16 RPS17 RPS18 RPS19 RPS20 RPS21

Column: mmc1.pdf-20-Unnamed_0
Genes (9): FAU HTR1E RPS23 RPS24 RPS25 RPS26 RPS27 RPS28 RPS29

Column: mmc1.pdf-23-ID
Genes (19): FAU HTR1E PSMD1 RPS13 RPS15 RPS16 RPS17 RPS18 RPS19 RPS20 RPS21 RPS23 RPS24 RPS25 RPS26 RPS27 RPS28 RPS29 RPS5

Column: mmc1.pdf-42-S17
Genes (13): FAU HTR1E RPS18 RPS19 RPS20 RPS21 RPS23 RPS24 RPS25 RPS26 RPS27 RPS28 RPS29

Column: mmc1.pdf-45-S10
Genes (5): RPS13 RPS15 RPS16 RPS17 RPS18

Column: mmc1.pdf-47-Unnamed_0
Genes (7): FAU RPS24 RPS25 RPS26 RPS27 RPS28 RPS29

Column: mmc1.pdf-54-ID
Genes (14): PSMD1 RPS13 RPS15 RPS16 RPS17 RPS18 RPS19 RPS20 RPS21 RPS23 RPS24 RPS25 RPS26 RPS5
